Paper: PMC4941740
Gene lists read by software from the paper's tables and supplementary files (Rummagene). Names were converted to human gene symbols, whatever the organism studied; row order is not kept.

Column: peerj-04-2147-s004.xlsx-Supp_Table_4-Supplemetary_table_4_DEG_in_mammary_transcriptome_analysis_of_high_vs_low_milk_yield
Caption: were up-regulated and 477 genes were down-regulated among the low milk-yield samples (Fig. 4; **Table S4**)  Supplementary Table 4  Click here for additional data file
Genes (1010): A1BG, AAMDC, ABCB10, ABHD1, ACAA2, ACAD8, ACBD4, ACD, ACHE, ACMSD, ACO1, ACOX2, ACSS2, ACTB, ACTG1, ACTR10, ADAMTS5, ADPGK, ADRB1, AFDN, AFTPH, AGBL5, AGT, AGTRAP, AK1, AK3, AKIP1, AKR1B1, ALKBH3, AMBP, AMD1, AMDHD2, AMN1, ANAPC1, ANAPC11, ANKRD11, ANKRD26, ANKRD49, ANKRD54, ANKRD61, ANKS1B, ANO10, ANO6, AP1G2, AP1S1, AP2M1, AP3B1, AP3D1, APLP2, APRT, ARF1, ARF4, ARFRP1, ARGLU1, ARHGAP21, ARID2, ARIH1, ARL4A, ARL5B, ARMCX6, ARPC1A, ARPC1B, ARVCF, ASCC2, ASF1A, ASMTL, ATAD1, ATF1, ATG4B, ATN1, ATOSA, ATP1B3, ATP5F1B, ATP5F1C, ATP5MC2, ATP6V0D1, ATP6V0E1, ATP6V1B2, ATP6V1C1, ATP6V1E1, ATP6V1H, ATRIP, ATXN10, ATXN7L2, AZI2, AZIN1, B2M, B4GALNT2, B4GALT7, B9D2, BBX, BDH2, BET1L, BHLHE41, BIN2, BLVRB, BNC1, BRD2, BRWD1, BTC, BTF3, BTG1, C1GALT1C1, C1QBP, C1orf35, C3, C5AR1, CACHD1, CACNB3, CACNG1, CADM2, CAND1, CANX, CAPRIN1, CAPZB, CARD10, CASP6, CBX1, CBX3, CCAR1, CCDC126, CCDC22, CCDC43, CCDC85B, CCDC97, CCL3, CCNY, CCT4, CCT8, CD164L2, CD2, CD3G, CDC26, CDC42SE2, CDCA7, CDK11B, CDK2, CEP104, CEP85, CERS2, CETN3, CFAP263, CFAP73, CFDP1, CFL1, CHCHD3, CHCHD5, CHD7, CHMP5, CHRAC1, CHRD, CIAO1, CIAO3, CIT, CLCN5, CLSTN1, CLSTN3, CLTA, CMPK1, CNOT3, CNPY2, COA3, COMMD4, COMMD5, COMMD6, COMT, COMTD1, COPB1, COPS5, CORO1C, COX15, COX20, COX6C, COX7A2, COX8A, CPLX2, CPNE3, CPNE6, CREBBP, CREBZF, CRIPT, CRIPTO, CRYBA1, CRYL1, CS, CSDE1, CSE1L, CSNK1A1, CSNK1D, CSNK2B, CTNNA1, CTNNBIP1, CUL2, CUL4A, CUTA, CWC15, CWF19L2, CYB5R3, CYP20A1, DBNDD2, DBNL, DCTD, DDX1, DDX23, DDX28, DDX31, DDX5, DECR2, DEDD, DEFB123, DEGS2, DEK, DGCR6L, DHRS1, DHX32, DHX40, DIABLO, DIO1, DIPK1C, DLL4, DMAP1, DMTN, DNAJC15, DNAJC16, DNAJC5G, DNAJC8, DOHH, DPM1, DPY30, DPYD, DR1, DRG1, DSTN, DTNA, DTYMK, DUSP16, DUT, DYNLRB1, DYNLT2B, EBAG9, EDEM1, EEF1A1, EEF2, EIF1, EIF1AD, EIF2A, EIF2AK2, EIF2B1, EIF2B5, EIF2S2, EIF3B, EIF3G, EIF3H, EIF3J, EIF4A1, EIF4A3, EIF4E2, EIF4G2, ELAC1, ELAVL1, ELF1, ELMO1, ELOF1, ELP2, EMC10, EMD, ENDOG, ENOSF1, EPCAM, EPHA4, ERGIC2, ERP44, ESS2, EXOSC5, EXT1, EZR, F7, F8, FAAP24, FADD, FADS3, FAM120A, FANCB, FASTK, FBH1, FBL, FBXL8, FBXO11, FBXO31, FBXO32, FBXO6, FBXO9, FBXW9, FCHSD2, FECH, FERMT2, FLT3, FN3KRP, FNTB, FTCDNL1, FUT2, G6PC1, GABARAP, GABARAPL2, GABRD, GALT, GAPVD1, GAR1, GATAD2A, GCLM, GDI1, GDI2, GEMIN7, GGTA1, GLB1, GLRX2, GLT8D1, GNAL, GNAQ, GNB2, GNG10, GNG4, GNG5, GNG7, GNPTG, GOLM2, GOLPH3, GORAB, GORASP2, GOT2, GPC3, GPD2, GPM6B, GPS1, GPS2, GRAP, GRWD1, GSK3B, GSN, GSTP1, GTF2E2, GTF2H4, GTF2I, GTF3A, GYPC, H2AX, H2AZ2, H2BC21, H3-3A, HABP4, HACD1, HCST, HDDC2, HEATR3, HERC3, HERPUD2, HGSNAT, HIF1A, HINT3, HMGN1, HNRNPA0, HNRNPA2B1, HNRNPAB, HNRNPH2, HNRNPK, HNRNPU, HOXA7, HRH3, HSD11B1, HSP90AA1, HSP90B1, HSPA8, HUS1, IFI27, IFITM2, IFNGR1, IGBP1, IKZF3, IL16, IL1B, IMMT, IMP3, INHBA, INTS4, INVS, IQSEC2, IRAK4, ISL1, ISOC2, ITGA4, ITGAD, ITPA, ITPRIPL1, ITSN1, JCHAIN, JMJD4, JOSD1, JTB, KANSL3, KAT7, KATNB1, KBTBD2, KCNK3, KDELR1, KDM4B, KDM4C, KHDC4, KHDRBS1, KIAA0930, KIAA1958, KMT5A, KRAS, KRT35, KXD1, LACTB, LAMTOR3, LAMTOR4, LAT, LCA5L, LDHB, LENG1, LEPROTL1, LGMN, LHFPL4, LIG3, LIN7C, LMF2, LMO1, LNX2, LPCAT4, LRFN3, LRP5, LRP6, LRRC40, LRRC8D, LSM10, LSM4, LTB4R, LTBP2, LTC4S, LTF, LUC7L3, LURAP1L, LYPLA1, LZTFL1, M6PR, MACROH2A1, MAEA, MAPK14, MAPKAP1, MAPKAPK2, MAPRE1, MAPRE3, MARCHF2, MARCHF5, MARK2, MARS2, MAT2A, MATN4, MBLAC1, MBTPS1, MCM10, MCOLN1, MDP1, MEA1, MEAF6, MED13, MED20, MED31, MED4, MEST, METTL25B, MFSD6L, MIA3, MICU1, MIER1, MINDY4, MKRN1, MLH1, MMD2, MOCS3, MORF4L2, MPHOSPH10, MPHOSPH6, MPRIP, MPST, MPV17, MPV17L2, MRFAP1, MROH1, MRPL27, MRPL3, MRPL41, MRPL46, MRPL49, MRPL52, MRPL9, MRPS17, MRPS24, MRPS26, MRS2, MTDH, MTF2, MTM1, MTMR14, MTUS1, MYBBP1A, MYC, MYCN, MYL12B, MYO1B, MYO9A, MYOM2, MYOZ1, NACA, NAIF1, NAT10, NAT14, NDUFB1, NDUFB10, NDUFV3, NECAP2, NEDD8, NEU1, NFAT5, NFE2L1, NFIB, NFKBIL1, NGDN, NHLRC2, NLRP5, NMB, NME3, NMNAT2, NOL12, NONO, NOP10, NPC1, NPFF, NPL, NPTN, NQO2, NRBF2, NSA2, NTAQ1, NUCKS1, NUCLEOLIN, NUDT16, NUDT22, NUP85, NUPR2, NUTF2, NXF1, NXT1, OAS2, OAT, OGFOD2, OGG1, OLFML2A, OPN1LW, OR51G1, OR52B6, ORC3, ORC4, OS9, OSBPL9, OSER1, OTOA, OVCA2, PA2G4, PAAF1, PABIR1, PABPC4, PABPN1, PACSIN2, PAICS, PALM, PAPOLA, PAPOLG, PAPPA2, PARD3B, PARD6A, PARK7, PARP1, PARS2, PARVA, PCBP1, PCBP2, PCDHGC3, PCGF5, PCM1, PDCD10, PDCD6, PDCL, PDE12, PDE4A, PDIA4, PDXDC1, PEBP1, PELI1, PELP1, PEX14, PFDN5, PGK1, PHOSPHO2, PI3, PIAS4, PIBF1, PIGL, PIGS, PIH1D1, PIK3R4, PISD, PITPNA, PITPNB, PITRM1, PKIG, PLB1, PLEKHA5, PLEKHJ1, PLPP6, PLVAP, PNPLA8, PNRC1, PNRC2, POLD2, POLDIP3, POLR1G, POLR2F, POLR2I, POR, PPIA, PPIB, PPIH, PPM1A, PPP1R11, PPP2CB, PPP2R5A, PPP3R1, PPP6R3, PPT2, PREB, PRIM2, PRKACA, PRKAG1, PRND, PROK2, PRPF3, PRPF38A, PRRT1, PRUNE1, PSENEN, PSKH1, PSMA6, PSMC5, PSMD1, PSME1, PSME3IP1, PSME4, PTBP1, PTCD2, PTGES3, PTGS1, PTK2, PTMA, PTPN1, PTPN11, PTPRG, PUM3, PUS3, PWWP2B, QRICH1, QTMAN, RAB14, RAB27A, RAD23B, RAD54L, RAF1, RAI14, RALB, RALY, RAN, RAP1GDS1, RASAL2, RBBP4, RBBP7, RBM14, RBM18, RBM5, RECQL4, REEP2, RERGL, RHBDL2, RHOB, RHOJ, RHOU, RIOK3, RNASE4, RNASET2, RNF10, RNF11, RNF121, RNF13, RNF139, RNF149, RNF166, RNF167, RNF220, RNF25, RNF4, RNPS1, RPF1, RPL10, RPL10A, RPL14, RPL15, RPL18A, RPL19, RPL24, RPL31, RPL34, RPL35A, RPL36A, RPL37, RPL37A, RPL39, RPL6, RPL7, RPLP0, RPN1, RPN2, RPS11, RPS13, RPS15, RPS16, RPS21, RPS23, RPS24, RPS26, RPS27L, RPS29, RPS3A, RPS4X, RPS4Y1, RPS6, RPS8, RRAGA, RSU1, RUNX2, RWDD4, S100A12, S100A8, SART3, SAXO4, SCAMP2, SCAND1, SCAP, SCG3, SCN11A, SDHAF3, SEC22C, SEC23A, SEC24D, SECISBP2, SECTM1, SEPTIN10, SEPTIN3, SERINC1, SET, SETD2, SF3B3, SF3B5, SFN, SH3BGRL, SH3GL1, SH3KBP1, SHOC2, SHPRH, SIAE, SIDT2, SIRAL1, SKP1, SLC10A4, SLC15A4, SLC16A4, SLC25A24, SLC25A44, SLC35E3, SLC52A1, SLC71A1, SLC71A2, SLC7A3, SLX1A, SMAD4, SMC5, SMIM13, SMIM5, SMN1, SMPDL3A, SMYD2, SNCG, SNRPD1, SNRPG, SNUPN, SNW1, SNX10, SNX3, SOAT1, SOBP, SPAG6, SPAG7, SPARC, SPEG, SPEN, SPR, SPRY1, SPRY4, SRC, SRRM2, SRSF11, SRSF2, SRSF3, SRSF4, SRSF5, SRSF6, SSBP3, SSR1, SSR2, ST13, ST3GAL1, STARD3NL, STIP1, STK16, STRAP, STRN3, STT3B, STX16, STX18, SUCLA2, SUPT20H, SVOP, SYF2, SYK, SYNGR2, SYPL1, SYPL2, SYS1, SZRD1, TAF11, TALDO1, TARBP1, TARBP2, TARM1, TASOR2, TAX1BP1, TBC1D1, TBC1D14, TBC1D22A, TBC1D22B, TBC1D7, TBC1D9B, TCEA1, TCEAL8, TCHP, TCP1, TEAD1, TEKT2, TEX2, TEX9, TFDP2, TGS1, THOC6, THOC7, TIPE1, TJP2, TLE5, TM2D1, TM4SF5, TM7SF3, TMBIM1, TMBIM6, TMCO5A, TMEM128, TMEM134, TMEM141, TMEM14C, TMEM184A, TMEM184C, TMEM234, TMEM47, TMEM59, TMEM59L, TMEM88, TMEM94, TMEM97, TMEM9B, TMPO, TNFRSF19, TNNI3K, TNPO3, TOB2, TOMM20, TOMM22, TOMM6, TOR1A, TPCN1, TPD52L2, TPGS1, TPM1, TPM3, TRAF6, TRAM1L1, TRAPPC13, TRAPPC6A, TRAPPC6B, TRAT1, TRIM26, TRMT10A, TRMT10C, TRNAU1AP, TSGA10IP, TSPAN17, TSPAN3, TSPAN6, TSPO, TTC3, TTF1, TTI1, TTLL2, TTYH1, TWSG1, TXNDC12, TXNL1, U2SURP, UAP1, UBA1, UBB, UBE2D3, UBE2E3, UBR7, UBXN4, UBXN6, UFL1, UFSP1, ULK3, UPP1, USB1, USF2, USO1, USP1, USP10, USP11, USP50, USP7, USP8, UTP11, UTP25, UTP6, VAC14, VAV3, VCL, VDAC1, VDAC2, VIM, VKORC1, VMA12, VPS18, VPS4A, VPS54, VRK3, VWA2, WAC, WASF2, WASHC1, WASHC5, WASL, WDR26, WDR74, WRN, XBP1, XPNPEP1, YBX1, YBX3, YWHAE, YWHAQ, YWHAZ, ZBTB18, ZBTB21, ZBTB38, ZC3H10, ZC3H14, ZCCHC9, ZCRB1, ZDHHC7, ZDHHC9, ZFAND2B, ZFP90, ZFTRAF1, ZMAT2, ZNF207, ZNF407, ZNF423, ZNF692, ZNF784, ZNF786, ZNF8, ZSCAN16, ZSCAN20, ZYG11B, ZZZ3

Column: peerj-04-2147-s002.xlsx-Supp_Table_2-Supplemetary_table_2_List_of_candidate_genes
Caption: Using snpEff prediction candidate genes were determined for high and low milk-yield specific SNPs (**Table S2**)  Supplementary Table 2  Click here for additional data file
Genes (1925): A1BG, AAGAB, ABCB7, ABCC8, ABCF1, ABCG4, ABHD15, ABHD16B, ABHD2, ABHD6, ABI3, ACAD8, ACADM, ACADVL, ACBD4, ACER3, ACKR3, ACOT11, ACOT8, ACOX1, ACP4, ACRV1, ACSL3, ACSS3, ACTL6B, ACTN1, ACTR10, ACTR1A, ACVR1C, ACVR2A, ACY1, ACYP1, ACYP2, ADAM2, ADAM32, ADAMTS1, ADAMTS6, ADCY4, ADGRB2, ADGRL4, ADPRM, ADRA2A, ADRB1, ADRB3, ADSS2, AGMO, AGRP, AGTRAP, AHCYL1, AHCYL2, AIDA, AIF1L, AIFM1, AIFM3, AJUBA, AKR1B10, ALDH3B1, ALDOC, ALG1, ALOXE3, ALX4, AMIGO1, AMMECR1L, AMZ2, ANAPC11, ANKRD1, ANKRD13D, ANKRD22, ANKRD33B, ANKRD49, ANTKMT, ANXA13, AP1G1, AP2B1, AP2M1, AP2S1, AP5S1, APBB1IP, APCS, APEH, APLF, APOD, APOLD1, APRT, AQP1, AQP4, AQP8, ARFGEF1, ARGLU1, ARHGEF2, ARID5A, ARIH1, ARL14EP, ARL15, ARL4D, ARMC1, ARPC5L, ARRB1, ARVCF, ASB15, ASB3, ASB7, ASCC2, ASF1A, ASNS, ASPA, ATAD1, ATAD2, ATAD3A, ATG14, ATG4C, ATL3, ATP1A3, ATP1B2, ATP5PF, ATP5PO, ATP6V0C, ATP6V1A, ATP6V1B1, ATP6V1E2, ATP6V1H, ATPAF2, ATXN2L, AUNIP, AURKA, AVP, AVPI1, B3GALNT1, B3GNT9, BATF, BATF3, BBX, BCAR3, BCAS2, BCCIP, BCKDK, BEND6, BEST4, BFAR, BGN, BHMT, BICDL2, BLVRA, BMP7, BOLA3, BPHL, BPIFB2, BRAP, BRIX1, BRPF3, BTBD17, BTBD8, BTC, BTF3L4, BUD23, BUD31, BZW2, C1QL1, C1QL3, C1QTNF1, C1QTNF5, C1S, C2CD3, CA11, CA2, CA3, CA4, CABP4, CABP5, CACFD1, CACNA1B, CACNG1, CACNG5, CADPS, CALCA, CALCB, CALCOCO2, CALD1, CALHM3, CALHM6, CALML4, CALY, CAMK1, CAMKV, CAPN11, CAPN13, CAPN8, CASP3, CASP9, CASQ1, CASQ2, CASTOR1, CBLN3, CBLN4, CBR1, CC2D2B, CCDC116, CCDC121, CCDC167, CCDC183, CCDC191, CCDC87, CCDC90B, CCDC97, CCHCR1, CCL11, CCL24, CCND1, CCND3, CCNE2, CCNJ, CCNL1, CCR2, CCR3, CCR4, CCS, CCT7, CD164, CD19, CD200, CD2AP, CD2BP2, CD300A, CD300C, CD302, CD68, CDADC1, CDC123, CDC14B, CDC20, CDC25B, CDC42EP4, CDC50A, CDC73, CDCA8, CDH10, CDH17, CDH7, CDIP1, CDK13, CDK2AP1, CDK3, CDK6, CDKN1A, CDO1, CDYL, CEBPG, CELF1, CELF3, CELF4, CENPA, CENPL, CENPO, CENPP, CEP135, CEP19, CEP76, CERS6, CES2, CGN, CGREF1, CGRRF1, CHMP6, CHN2, CHRAC1, CHRDL2, CHRM3, CHRNA1, CHST13, CHST3, CIAO2A, CIAPIN1, CIBAR1, CIDEB, CIDEC, CINP, CISD2, CISH, CKMT1B, CLCN1, CLDN1, CLDN11, CLDN15, CLDN19, CLDN3, CLDN6, CLDN8, CLDN9, CLDND1, CLDND2, CLEC14A, CLEC5A, CLN6, CLVS1, CMKLR2, CMPK1, CMSS1, CMTM4, CMTM7, CNBP, CNDP1, CNIH1, CNN3, CNNM1, CNNM2, CNOT7, CNTNAP1, COA3, COL1A1, COL8A2, COLEC12, COLGALT1, COMMD2, COMMD6, COMTD1, COP1, COPA, COQ3, COQ4, COQ7, COQ9, CORO1B, COX4I2, COX8A, CPA5, CPLX2, CPLX4, CPNE3, CPNE6, CPPED1, CPSF3, CPSF4, CPSF6, CRCP, CRCT1, CREG1, CRISP3, CRLF3, CRNKL1, CRTAP, CRYAB, CRYGC, CRYL1, CRYM, CSF3, CSGALNACT2, CSNK1G3, CSPG5, CSRP2, CST6, CST9, CTBP2, CTSD, CTSK, CTSW, CTXN2, CWF19L1, CXXC1, CYB5D1, CYBA, CYP11A1, CYP11B1, CYP1A2, CYP1B1, CYP26B1, CYP2R1, CYP46A1, CYP4A11, CYP7A1, CYRIB, CYTH2, DAP3, DAZAP1, DAZL, DBI, DBP, DBR1, DBX1, DCAF17, DCAF4, DCLK1, DCP2, DCST1, DCTN4, DCTN6, DDB2, DDHD2, DDI1, DDRGK1, DDX5, DECR2, DEF6, DEFB119, DEK, DEPDC7, DERL2, DERL3, DES, DET1, DGAT1, DHODH, DHRS11, DHRS13, DHRS9, DHX33, DIAPH3, DIO2, DIO3, DIP2A, DIRAS3, DKK3, DLK1, DLX1, DLX2, DLX5, DMAP1, DMBX1, DNAJB1, DNAJB12, DNAJB2, DNAJB9, DNAJC17, DNAJC19, DNAJC30, DNAJC5, DNALI1, DNM3, DOC2A, DOCK7, DOK1, DOLPP1, DONSON, DPH3, DPM1, DPM2, DPP4, DPYSL5, DQX1, DRC10, DRC4, DRP2, DTNA, DTNB, DTNBP1, DTX3L, DUS4L, DUSP29, DUSP4, DUT, DVL1, DYDC1, DYNC1I2, DYNC1LI1, DYNC2I2, DYRK1B, ECHS1, ECI1, EDEM3, EDF1, EDN1, EDN2, EED, EEF1B2, EFNB3, EGLN3, EGR4, EHD1, EHD2, EIF2B2, EIF3H, EIF3I, EIF3K, EIF4EBP1, EIF4EBP3, EIF5A2, ELAC1, ELF5, ELMOD3, ELOA, ELOB, ELOVL3, ELP4, EMC6, EMC8, EMX1, EMX2, ENHO, ENKUR, ENO1, EPC1, EPC2, EPCAM, EPHA2, EPHA4, EPHB2, EPHB3, EPN2, EPPIN, EPS8L1, ERC2, ERCC2, ERCC4, ERCC8, ERGIC3, ERH, ERLIN2, ETAA1, ETHE1, ETV5, EXOC4, EXOC6, EXOSC8, F10, F11, F2R, F2RL1, F7, FAABTP, FABP1, FABP3, FABP4, FADS2, FADS6, FAM107A, FAM110A, FAM110B, FAM135B, FAM151B, FAM162A, FAM168B, FAM177A1, FAM204A, FAM20B, FAM227B, FAM78A, FANCI, FAR2, FARSA, FBL, FBLIM1, FBXL16, FBXO11, FBXO2, FBXO21, FBXO9, FBXW8, FCGR1A, FDX1, FDXACB1, FECH, FERMT1, FFAR2, FGG, FH, FHL3, FIGNL1, FIGNL2, FKBP15, FKBP3, FKBP7, FLI1, FLOT1, FLT1, FLT3LG, FMO2, FN3KRP, FOXA3, FOXC2, FOXO3, FRZB, FTSJ3, FUS, FUT2, FUT9, FXYD3, FYRD1, FZD1, FZD10, FZD4, FZD7, GAB1, GABPA, GABPB2, GABRA3, GABRA4, GABRA5, GABRD, GAL3ST4, GALNS, GALNT13, GALNT2, GALR2, GAPDHS, GAR1, GAS2L1, GASK1B, GAST, GBE1, GCM1, GDE1, GDF7, GDI2, GDNF, GDPD1, GDPGP1, GET3, GET4, GH1, GHSR, GINS3, GJB3, GJB6, GJC1, GKN1, GLMN, GLT8D1, GLTP, GLYATL3, GLYR1, GM2A, GMFG, GML, GNAT1, GNAT2, GNB1L, GNGT1, GNPNAT1, GNPTG, GPAT4, GPATCH2L, GPC6, GPHA2, GPR17, GPR171, GPR18, GPR4, GPR85, GPRC5B, GPT, GPX6, GRB7, GRIA1, GRIA2, GRIFIN, GRM3, GRWD1, GSC, GSDMA, GSK3B, GSTA5, GSTM2, GSTM3, GSTZ1, GSX2, GTF2A2, GTF2E1, GTF2H2, GTF2H3, GTF3A, GTPBP2, GTPBP4, GTSF1L, GUCA1A, GUCA1B, GYPC, H1-5, H1-8, H2AC11, H2AC12, H2AC21, H2AJ, H2AX, H3-3A, HAAO, HACD3, HAGH, HAGHL, HAPLN2, HAPLN3, HAUS5, HCFC1R1, HCFC2, HDDC3, HELQ, HERC1, HES6, HEXIM1, HEYL, HGF, HIBCH, HIC2, HINFP, HIPK1, HIRIP3, HJV, HMG20A, HMGCL, HMGCR, HMOX2, HNRNPF, HNRNPH2, HNRNPH3, HNRNPUL1, HOMER1, HORMAD1, HORMAD2, HOXB7, HP, HPX, HS6ST3, HSD17B2, HSD17B8, HSD3B7, HSF2, HSF2BP, HSF4, HSPA1L, HSPA9, HSPB2, HSPB6, HSPBP1, HTATIP2, HTR6, HYAL1, HYAL2, ICOS, ID1, IDH3A, IDO1, IER3, IER3IP1, IER5L, IFFO1, IFFO2, IFIT3, IFNAR1, IFT172, IFT22, IFT57, IFT70A, IFT88, IGF2BP1, IGF2BP2, IGFBP3, IGFBP5, IGFLR1, IKZF3, IL12A, IL13, IL15, IL17F, IL1B, IL1RN, IL2RA, IL36RN, IL38, IL4R, ILDR1, ILKAP, IMMP2L, IMP3, IMPDH2, ING4, INHBA, INKA2, INMT, INO80B, INO80E, IQCB1, IQCC, IRF3, IRF8, IRF9, IRX4, ISL1, ISLR, ISM1, ISOC1, IST1, ITGA4, ITGB1BP1, ITPKA, JADE1, JMJD7, JOSD1, JTB, KAT7, KAT8, KATNAL2, KCNA10, KCNC3, KCNIP3, KCNK3, KCNMA1, KCNMB1, KCNMB3, KCNN2, KCNQ1, KCNQ3, KCNRG, KCNS3, KCTD1, KCTD15, KCTD18, KCTD20, KDELR1, KHDC4, KHDRBS1, KIF5C, KIN, KLC2, KLF10, KLF5, KLF6, KLHL1, KLHL12, KLHL20, KLK4, KLKB1, KMT5A, KNOP1, KPNA4, KPTN, KRIT1, KRT12, KRT19, KRT222, KRT36, KRTAP12-2, KSR1, KTI12, LAG3, LAMP5, LAMTOR1, LANCL2, LAPTM4A, LAPTM5, LAX1, LBR, LCAT, LDHC, LEFTY2, LEMD2, LEO1, LEPROTL1, LETMD1, LFNG, LGALS3, LGALS3BP, LGI4, LHFPL2, LHFPL6, LHPP, LHX2, LHX4, LHX9, LILRA4, LIM2, LIMK1, LIMS2, LIN54, LIPK, LIPM, LITAF, LLPH, LMBR1, LMO4, LNX2, LPAR6, LPCAT2, LPGAT1, LPP, LRAT, LRATD1, LRFN4, LRP8, LRRC17, LRRC40, LRRC42, LRRC45, LRRC46, LRRC52, LRRC7, LRRTM2, LRSAM1, LSM10, LSMEM1, LSR, LTB4R2, LTC4S, LUC7L, LUC7L3, LY6D, LY6G6C, LY6H, LY86, LYPLA2, LYPLAL1, LYSMD1, LYZL6, MAB21L1, MACROD2, MAD1L1, MAF1, MAP1LC3A, MAP2K3, MAP2K5, MAP2K6, MAP3K8, MAPK13, MAPK8IP3, MARCHF6, MARCHF7, MARS2, MASP2, MATN2, MB21D2, MBD1, MBP, MBTPS2, MC1R, MC4R, MC5R, MCAM, MCM6, MDFIC, MDH2, MDK, MDP1, ME2, MEAF6, MED17, MED19, MED29, MED30, MEIS1, MEIS2, MEMO1, METTL25, METTL4, METTL6, METTL8, METTL9, MEX3A, MFAP3, MFGE8, MFN1, MFN2, MFSD6L, MGAT4A, MICU3, MIEF2, MIER1, MIIP, MIMS2, MIOS, MIS18A, MKRN1, MLF2, MLYCD, MMD, MOB1B, MOB2, MOBP, MON1A, MORF4L1, MORN5, MPEG1, MPI, MRM1, MRPL11, MRPL19, MRPL37, MRPL38, MRPL41, MRPL43, MRPL52, MRPS12, MRPS16, MRPS17, MRPS18A, MRPS23, MRPS33, MS4A13, MSI2, MSTN, MSX2, MTDH, MTFP1, MTFR1L, MTHFD1, MTHFS, MTHFSD, MTSS1, MTX1, MVD, MVK, MXI1, MXRA8, MYADM, MYADML2, MYC, MYCBP, MYH10, MYL4, MYOC, MYOZ1, NAA20, NACC2, NAE1, NAGK, NAT10, NAT14, NAXE, NBR1, NCALD, NCAPD2, NCBP2, NCEH1, NCOA1, NCOA4, NCR3, NDRG2, NDRG4, NDUFA3, NDUFA5, NDUFAF7, NDUFB1, NDUFB2, NDUFB5, NDUFB9, NDUFC2, NDUFV3, NECTIN1, NECTIN4, NEDD1, NEIL1, NELFE, NENF, NET1, NFKBIA, NFKBIB, NFKBID, NFYC, NGDN, NGF, NHLRC3, NICN1, NIF3L1, NIM1K, NIPSNAP1, NIT1, NIT2, NKIRAS1, NKPD1, NLGN2, NMB, NMD3, NME4, NME7, NME8, NMI, NMNAT1, NOAZFP, NOL7, NOSIP, NPAS1, NPC2, NPL, NPM3, NPTN, NPTX1, NPY2R, NR2F2, NR4A2, NR5A1, NRN1, NSFL1C, NSMCE2, NSMCE3, NSMCE4A, NSUN4, NSUN5, NT5C3A, NT5DC2, NTF3, NTMT1, NTMT2, NTN1, NTPCR, NUBP2, NUBPL, NUDCD3, NUDT16L1, NUDT17, NUDT22, NUP88, NXPH2, NXT1, OARD1, OAT, OCLN, OCRL, ODF2, OIP5, OLFM1, OLFM3, OLFML1, OOSP1, OPA3, OPCML, OR4D11, ORAI1, ORMDL3, OSBP2, OSMR, OSTN, OTP, OTX1, OVOL3, P2RY12, P2RY6, P4HA3, PABPC4, PAEP, PAFAH1B3, PAGE4, PAIP2, PALS1, PANK3, PAOX, PAPOLG, PAQR7, PAQR8, PARP3, PAX7, PCBP1, PCBP4, PCDH10, PCDH8, PCDHA2, PCDHA5, PCDHGA7, PCED1A, PCGF1, PCGF2, PCOLCE2, PCSK7, PDCD1, PDGFRL, PDILT, PDK4, PDP1, PDPN, PDRG1, PECAM1, PEPD, PEX14, PGAM5, PGLS, PGLYRP1, PGP, PHACTR1, PHACTR3, PHKG1, PHLDA1, PHOSPHO1, PHOSPHO2, PHPT1, PHYHD1, PHYHIPL, PI4KB, PIH1D2, PIK3C3, PIK3CG, PIK3IP1, PIK3R1, PIK3R2, PIK3R3, PIMREG, PIP4P2, PISD, PITPNB, PITX1, PKDCC, PKLR, PKN3, PKNOX2, PLA2G4E, PLAAT3, PLCL1, PLCZ1, PLEK, PLEK2, PLEKHA2, PLEKHM2, PLIN5, PLK4, PLOD2, PLPBP, PLS3, PM20D1, PMCH, PMPCA, PNN, POC1A, POFUT2, POGZ, POLA2, POLD4, POLM, POLR1F, POLR2D, POP5, POU2AF1, PPCDC, PPCS, PPFIA2, PPFIA3, PPIP5K2, PPME1, PPP1R16A, PPP1R3C, PPP1R7, PPP2R5A, PPP3CC, PPP3R1, PPP6R1, PPT1, PRCP, PRDM13, PRDX4, PRELP, PRKAG3, PRKCA, PRKCB, PRKCE, PRKCG, PRKCQ, PRKG1, PRKRIP1, PRL, PRMT1, PRMT2, PRPF18, PRPF3, PRPF39, PRPS1L1, PRR22, PRRX1, PRSS12, PRSS2, PSAP, PSMA3, PSMB2, PSMB6, PSMB8, PSMC3IP, PSMD2, PSMD9, PSME3IP1, PSMF1, PSMG1, PSMG2, PSMG3, PSPC1, PTGDS, PTGER4, PTGIR, PTGR2, PTH1R, PTK2, PTMA, PTN, PTPN1, PTPN18, PTPN5, PTPN6, PTPRG, PTPRM, PTTG1, PUS10, PXDC1, PYCR2, QPCTL, QRICH1, RAB11A, RAB13, RAB15, RAB20, RAB23, RAB26, RAB3B, RAB3IP, RAB40B, RAB5C, RAB6A, RABEP2, RABGAP1L, RABGGTA, RABGGTB, RAC1, RAD50, RAD9A, RAMAC, RANBP1, RAP2B, RARRES2, RASGRP3, RASSF1, RBBP9, RBM34, RBM46, RBMS1, RCBTB1, RCC2, RCE1, RCN3, RCOR3, REEP1, REL, REN, REPIN1, RETREG1, RFC3, RFNG, RFX5, RFXANK, RGS11, RGS7, RGS9BP, RHAG, RHBDD3, RHOF, RHOJ, RHOT1, RIBC2, RIMS3, RIOX1, RIPK2, RIPK3, RMND5A, RNASE3, RNASEH2C, RNF115, RNF167, RNF170, RNF185, RNF186, RNF214, RNF44, RNF8, ROGDI, RPAIN, RPH3AL, RPL13, RPL15, RPL23, RPL23A, RPL28, RPL32, RPL5, RPL8, RPLP1, RPS2, RPS3, RPS5, RPS6KA1, RPS6KL1, RPSA, RPUSD1, RPUSD3, RRAS, RRM1, RRP36, RRP9, RSAD1, RSAD2, RSBN1, RSPO1, RSPO2, RSRC2, RTF2, RTKN, RUNDC1, RUVBL1, RUVBL2, S100A11, S100A12, S100A16, S100A3, S100A7, SAMD4A, SAP18, SAR1A, SATB2, SCAMP4, SCARA5, SCGB2A2, SCGB3A2, SCHIP1, SCN2A, SCN4A, SCNM1, SCOC, SCP2, SCYL1, SDHAF1, SDHAF2, SDR42E1, SEC11C, SEC23A, SELENOP, SELENOS, SELP, SENP3, SEPTIN4, SEPTIN5, SEPTIN7, SERINC1, SERINC2, SERINC4, SERPINA10, SERPINA3, SERPINA5, SERPINB1, SERPINB7, SERPINB8, SERPINC1, SERTAD3, SESN2, SETD5, SETD6, SFMBT1, SFPQ, SFRP5, SFSWAP, SFT2D1, SGCA, SGTB, SH2B3, SH2D3C, SH3BGR, SH3BGRL2, SHCBP1L, SHISA2, SHMT2, SIAH1, SIDT2, SIGLEC15, SIX3, SKIL, SKP2, SLAMF8, SLC10A1, SLC10A3, SLC12A5, SLC12A7, SLC13A2, SLC13A3, SLC13A4, SLC13A5, SLC24A5, SLC25A25, SLC25A26, SLC25A28, SLC25A31, SLC25A34, SLC25A4, SLC25A44, SLC25A45, SLC25A47, SLC2A1, SLC2A13, SLC33A2, SLC35B1, SLC35B2, SLC35D1, SLC35F5, SLC35G1, SLC35G2, SLC36A3, SLC38A3, SLC38A7, SLC38A9, SLC39A12, SLC43A2, SLC46A3, SLC49A4, SLC51A, SLC51B, SLC52A2, SLC52A3, SLC5A1, SLC5A6, SLC6A11, SLC6A18, SLC6A2, SLC71A1, SLC71A2, SLC7A14, SLC7A6, SLC7A7, SLC8A3, SLC9A1, SLC9B1, SMAD3, SMARCB1, SMARCD2, SMOC2, SMPD1, SMPX, SMYD1, SMYD5, SNAP29, SNAPC1, SNAPIN, SNCG, SNRPB, SNTA1, SNTN, SNX1, SNX11, SNX14, SNX18, SNX2, SNX4, SOCS5, SOD2, SORBS2, SORD, SOSTDC1, SOX14, SOX2, SOX5, SP2, SPACA7, SPATA19, SPATA22, SPATA6, SPATC1L, SPCS1, SPEF1, SPESP1, SPIC, SPMIP9, SPN, SPNS2, SPOCK2, SPON1, SPP2, SPRED1, SPRYD7, SPSB2, SPSB4, SQOR, SREK1IP1, SRMS, SRP14, SRRD, SRSF10, SRSF2, SSBP1, SSR3, SSTR1, ST13, ST3GAL5, ST7L, ST8SIA2, ST8SIA4, ST8SIA5, STARD10, STAT1, STIP1, STK24, STK33, STK36, STMN1, STMN3, STPG1, STRBP, STX3, STX5, STXBP5L, STYXL1, SUCLG1, SUDS3, SULT1B1, SUPT20H, SUPT7L, SURF6, SV2A, SYNE4, SYNGR4, SYNJ2BP, SYNPR, SYPL2, SYT17, SYT5, TADA3, TAF6, TAFA4, TAGLN3, TAL1, TAS2R4, TAT, TATDN3, TBATA, TBC1D10C, TBCA, TBCEL, TBL2, TBL3, TBX20, TC2N, TCF7, TCF7L2, TCHP, TCN2, TCP11, TECTB, TENT4A, TERF2, TEX29, TEX30, TF, TFAP2B, TFAP2D, TFCP2, TFCP2L1, TFEC, TFPI2, TFPT, TGIF1, THBD, THEM4, THEM5, THOC1, TIMCC, TIMM10, TIMM21, TIMM22, TIMM23, TIMM9, TIPE1, TIPRL, TKFC, TM4SF5, TM9SF2, TMBIM1, TMCO2, TMED10, TMED2, TMED4, TMEM106B, TMEM125, TMEM145, TMEM150A, TMEM150C, TMEM156, TMEM160, TMEM174, TMEM176A, TMEM177, TMEM182, TMEM184C, TMEM185A, TMEM190, TMEM200C, TMEM201, TMEM214, TMEM229B, TMEM230, TMEM234, TMEM237, TMEM248, TMEM254, TMEM270, TMEM41B, TMEM44, TMEM45B, TMEM50A, TMEM50B, TMEM51, TMEM53, TMEM68, TMEM86B, TMF1, TMIGD1, TMOD4, TMUB1, TNFAIP2, TNFRSF25, TNFRSF4, TNFRSF9, TNFSF12, TNIP2, TNMD, TNNT3, TNPO1, TNPO3, TOM1L2, TOR2A, TP53, TP53I13, TPM1, TPPP, TPRG1L, TRA2B, TRADD, TRAM2, TRAPPC6A, TREH, TRIB1, TRIM25, TRIM33, TRIM38, TRIM45, TRIM55, TRIM62, TRIM63, TRIM68, TRIM8, TRIML1, TRIP12, TRMT10C, TRMT112, TRMT61B, TRNT1, TRPC4AP, TRPV4, TRUB2, TSEN15, TSGA13, TSKU, TSLIG1, TSN, TSPAN1, TSPAN13, TSPAN32, TSPAN33, TSPYL1, TSPYL5, TST, TTC13, TTC36, TTL, TTPAL, TTR, TTYH1, TUB, TUBA1C, TUBB6, TUBGCP2, TUBGCP3, TYW3, UBA2, UBA3, UBA52, UBE2D4, UBE2E1, UBE2K, UBE2L6, UBE2U, UBE2V1, UBL4B, UBR7, UBXN1, UCHL5, UCK1, UCN, UCN2, UGT2B15, UHMK1, UMPS, UNC119B, UNC5D, UNC93B1, UPB1, UPK1B, UPK2, UQCR10, UQCRC1, UQCRFS1, URI1, USP12, USP50, USP6NL, UTP18, UTP25, UTP4, VAMP3, VANGL1, VAT1, VDAC1, VEZF1, VIPR1, VIRMA, VKORC1, VMA21, VMP1, VPS11, VPS26A, VPS26B, VPS37C, VPS39, VPS4A, VPS4B, VPS51, VRK1, VSTM2A, VSX2, VTN, VWA1, VWA5B2, WARS2, WASF2, WASF3, WDR24, WDR33, WDR43, WDR45B, WDR53, WDR70, WDR91, WIPI1, WLS, WNT2B, WNT3, WRAP73, XAF1, XBP1, XCR1, XKR6, XPNPEP1, XPR1, XRCC3, XRN1, XYLT2, YAE1, YBX2, YIPF1, YIPF6, YKT6, YPEL5, YTHDF2, ZAR1L, ZBTB1, ZBTB25, ZBTB37, ZBTB43, ZBTB46, ZBTB9, ZC3H14, ZCCHC8, ZCCHC9, ZDHHC13, ZDHHC16, ZDHHC23, ZDHHC5, ZEB2, ZER1, ZFAND2A, ZFP69, ZFP90, ZFPL1, ZFTRAF1, ZIC3, ZKSCAN8, ZMAT3, ZMAT5, ZMPSTE24, ZNF112, ZNF134, ZNF154, ZNF17, ZNF181, ZNF239, ZNF24, ZNF25, ZNF268, ZNF275, ZNF276, ZNF283, ZNF286A, ZNF3, ZNF331, ZNF33A, ZNF347, ZNF350, ZNF384, ZNF391, ZNF404, ZNF410, ZNF445, ZNF451, ZNF48, ZNF500, ZNF507, ZNF521, ZNF524, ZNF576, ZNF583, ZNF593, ZNF599, ZNF606, ZNF623, ZNF629, ZNF639, ZNF652, ZNF688, ZNF691, ZNF704, ZNF709, ZNF79, ZNF790, ZNF8, ZNF805, ZNF850, ZNHIT1, ZPBP2, ZPR1, ZRANB1, ZWINT, ZYX
